Paper: PMC3477117
Source: Rummagene, which extracts columns of genes from supplementary tables. Genes are given as human symbols even where the study used another organism, and not in the table's order.

Column: pone.0047649.s005.doc-0-Table_S2_Summary_of_WNT_β-catenin_dysregulation_in_different_tumor_types
Caption: typical classification [7]. Different WNT/β-catenin signaling pathways are dysregulated in different types of tumors (**Table S2**)  Summary of WNT/β-catenin dysregulation in different tumor types. (DOC)  Click here for additional data file
Genes (12): WNT1, WNT10A, WNT10B, WNT16, WNT2, WNT3, WNT3A, WNT4, WNT5B, WNT6, WNT7A, WNT7B
